Paper: PMC7131892 (part 19 of 222)
Gene lists read by software from the paper's tables and supplementary files (Rummagene). Names were converted to human gene symbols, whatever the organism studied; row order is not kept.

Column: NIHMS1554664-supplement-Sup_DataSet_5.xlsx-GO_BD-Unnamed_66
Caption: top of the list by performing an incremental enrichment analysis (Methods, see Supplementary Data 4–**5**)  Supplementary Data 5 Gene ontologies of brain disorder risk genes based on cMAGMA
Genes (98): ADAM8, AJUBA, AKAP5, AKNA, AQP5, ARPC2, ATIC, B4GALT1, B4GALT2, BAHD1, BOD1, CACNA1B, CD36, CDH4, CENPM, CNOT10, CORO1A, CTSC, CYP1A1, DNAJC25-GNG10, DNM1, DST, DUSP2, DUSP3, DUSP6, EARS2, ECT2, ERBB4, FAF2, FOXO3, GAMT, GATA3, GCHFR, GRIA4, HMGCS1, HRG, HSPD1, INS, IRS2, ITPKB, JMY, KAT6A, KCNJ10, KIN, KPNA1, LAMP1, LFNG, LRRC8A, LRRFIP1, LRTM2, LTA4H, MAGI2, MRPL21, MTO1, MUC1, MYH7, NCR1, NME2, NME9, NMNAT1, NUDC, OXT, PCDHA4, PLAG1, POLR2H, PRKAR1A, PRKCB, PRKCD, PTPRS, RAG1, REV1, RFC3, RIN3, SDHAF4, SHPRH, SLC22A25, SLC24A2, SLC27A1, SLC27A2, SLC30A2, SLC45A3, SOCS1, SPRR2F, SUMO2, SUPT6H, SYTL2, TCP1, TERF2, TF, TH, TICAM2, TNFSF8, TNIP2, TRAPPC6B, TUBGCP3, UCN2, VTN, XCL1

Column: NIHMS1554664-supplement-Sup_DataSet_5.xlsx-GO_BD-Unnamed_67
Caption: top of the list by performing an incremental enrichment analysis (Methods, see Supplementary Data 4–**5**)  Supplementary Data 5 Gene ontologies of brain disorder risk genes based on cMAGMA
Genes (95): ABTB3, ACVR2B, ADIPOR1, AKR1C1, ANAPC7, ASPH, ATP13A2, BCL6, BLM, BRD3, CAMK2N1, CAMKV, CATSPER3, CCSER2, CD81, CHMP4B, COX8A, CPE, CRTC1, CRYAB, CSK, CUEDC2, DAZAP2, DHX9, DMC1, DNAJA3, DRD2, DUS2, ETV5, FUBP3, G6PC3, GATA3, GNAI2, GOLGA3, GPR21, GRIN2A, GZF1, H2AZ1, HNRNPC, HNRNPU, HUS1, IFNA1, IFNA21, IMPA2, ITGA9, KAT2B, LMO1, LRRC8B, LSM4, LYN, MAN1C1, MAP6D1, MEN1, MFHAS1, MTMR2, NANOS3, NAT10, NBR1, NCOA2, NCOR1, NDEL1, NSD2, NSUN5, OPRM1, OR5T1, PCDHA2, PDK1, PIK3R1, PLA2R1, PPP2R3C, PRKAG1, PRKAR1A, QRSL1, RAB1A, RDH10, RPS3, SATB2, SBDS, SLC25A38, SORCS3, SOX2, SPTA1, TBX1, TCL1A, TDG, TDRD3, TGFBR1, THBS4, THY1, UCHL1, USP7, VAMP1, VANGL2, XRN1, ZNF703

Column: NIHMS1554664-supplement-Sup_DataSet_5.xlsx-GO_BD-Unnamed_68
Caption: top of the list by performing an incremental enrichment analysis (Methods, see Supplementary Data 4–**5**)  Supplementary Data 5 Gene ontologies of brain disorder risk genes based on cMAGMA
Genes (95): ABAT, ACSBG2, AHCTF1, ARHGAP5, ATP6V0D1, ATXN7L3, BCKDK, C15orf62, C1QBP, CBL, CCL7, CD27, CDKN1B, CEBPE, CLN3, CPZ, CREB3, CRHBP, DDAH1, DHDDS, DLG2, DLGAP5, DNMT1, DUSP19, DYRK1A, EFNA5, EIF4ENIF1, ENTPD5, EPB41L5, ERBB2, EWSR1, EZR, FBH1, FMN2, GATAD2B, GPNMB, HABP4, HNRNPA1, IFT57, IMPDH2, INS, IRGM, ITGA6, KANSL3, KMT5B, LMTK2, MAPK8, MAPK8IP1, MARS1, MEGF11, MRTFB, MYC, MYH1, NANOS2, NCAPG2, NCBP2, NEK4, NKD1, NPTN, NR1D1, NR4A3, OCSTAMP, P2RX7, PCDHA1, PEX7, PFKL, PIGK, PLAG1, PLSCR3, PYGO1, RAB11A, SCN1B, SCN3A, SFI1, SGSM2, SIDT2, SLC22A12, SOX6, SRC, STC2, SUN2, SYT16, TAF1D, TFF3, TGFA, TOPORS, TOX, TRMO, TRPC1, TSC22D4, TUBA1A, UBASH3B, VAPA, YWHAG, ZNF385C

Column: NIHMS1554664-supplement-Sup_DataSet_5.xlsx-GO_BD-Unnamed_69
Caption: top of the list by performing an incremental enrichment analysis (Methods, see Supplementary Data 4–**5**)  Supplementary Data 5 Gene ontologies of brain disorder risk genes based on cMAGMA
Genes (93): ADORA1, AKT1, APOD, ARNT, ASS1, AXL, BCL11A, BLM, BRCA2, CACNA1A, CCL2, CDC42BPB, CLTC, CMTR1, COX5A, CRK, CRYAB, CSF3, CTSH, CXXC1, DCAF1, DECR1, DNMT3B, DOC2A, DYNC2I1, EGFR, ENO4, ENPP1, EPHA4, EZR, FABP4, FBP1, FITM2, FMN2, GABRA6, GHR, GLI1, GRIN3A, HIPK4, HPCA, HSPE1, IFNG, IGF2, IL10, IRF3, ITGB6, KCNMA1, KIF5A, KLRK1, LHX3, LRRK2, MFHAS1, MLLT3, MRPL33, MTOR, MUC5B, NAA40, NACA, NANOS1, NAT10, OR56A4, PHKG1, PKIB, PPP1CC, PPP1R1C, PRDM4, PRKACB, PRKCD, PSME2, PTN, QPCT, RBM11, RNF125, RRP8, RTN4, SKI, SLC23A2, SLC6A1, SLC8A1, SMG7, SYNE1, TENM3, THOC5, TIRAP, TLR3, TMCO1, TRPV4, TUBA1C, TYRO3, UCHL1, VAX1, VTN, WHRN

Column: NIHMS1554664-supplement-Sup_DataSet_5.xlsx-GO_BD-Unnamed_70
Caption: top of the list by performing an incremental enrichment analysis (Methods, see Supplementary Data 4–**5**)  Supplementary Data 5 Gene ontologies of brain disorder risk genes based on cMAGMA
Genes (93): A4GNT, ADRA2C, AIP, APBB3, ATF2, AUNIP, BAG4, BCL2L11, BFSP2, CACNA1C, CAMK1D, CAPN10, CCL8, CCT7, CDK5, CHRNB3, COBL, COQ3, DISP3, DLL1, DUSP7, DZIP3, EGR2, ERI3, FADD, FGF6, FOXP2, FUS, GABRR1, GATA3, GLI1, GPR161, GSR, HDAC5, HNRNPA1, HOMER2, HTT, HYDIN, IFNA7, IGF2, IL18, INF2, ITGA4, KCNC2, KCNS2, KIT, KMT2D, LDB1, LIN28A, LRP1, LRP5, LRRC47, MARCHF8, MCM5, MOB4, MSGN1, MSH2, MYO1C, NF2, NFE2L2, NFKB1, OAS1, OGDHL, PAXIP1, PCDHA13, PI4KB, PIK3R1, PIK3R4, PKLR, PML, PRKAB1, PRKAG1, PRMT8, PRPF40A, PRPF8, RAP1A, RIOK3, S100B, SERPINA12, SKIC3, SMC5, SOCS5, SORBS1, STK4, SYTL1, TBC1D2, TEX261, TGS1, TLR4, TMEM132D, TWF2, USP5, ZNF385A

Column: NIHMS1554664-supplement-Sup_DataSet_5.xlsx-GO_BD-Unnamed_71
Caption: top of the list by performing an incremental enrichment analysis (Methods, see Supplementary Data 4–**5**)  Supplementary Data 5 Gene ontologies of brain disorder risk genes based on cMAGMA
Genes (90): ACOD1, ALKBH8, ANG, ARFGAP1, ARHGEF25, ASF1A, B4GALT6, BAG2, BHLHE41, BLNK, CACNA1D, CARD11, CCL1, CDH16, CFAP251, CHRNA6, CNOT7, COX11, DGKI, DRD1, EDEM3, EGFR, ENTPD4, EZH2, F2RL1, FARP1, FBXO5, FEZF1, FN1, GANAB, HES5, HSP90AB1, HUS1, IFNA14, IFNA5, IL2, INHA, KCNQ3, KRT19, LGALS9, LMNA, LNPK, MALRD1, MAML3, MERTK, MORC3, MRPL46, MTOR, MYC, MYO3A, NAA25, NCAPD3, NEUROD1, NOP2, NPR3, OPA1, OSR1, PARP1, PCDHGC3, PDIA6, PIP4P1, PIP5K1A, PITX3, PRKCA, PRMT7, PROX1, PTH, PVRIG, QARS1, RAG2, RANGAP1, RCOR1, RIPK1, RP1, RPA2, RPL26, SARS2, SCP2, SLC5A7, STAT3, STOX1, SYTL1, TNFRSF14, TP53, TRIM21, TRPV4, TTLL9, TUBGCP6, UQCR10, VTN

Column: NIHMS1554664-supplement-Sup_DataSet_5.xlsx-GO_BD-Unnamed_72
Caption: top of the list by performing an incremental enrichment analysis (Methods, see Supplementary Data 4–**5**)  Supplementary Data 5 Gene ontologies of brain disorder risk genes based on cMAGMA
Genes (88): ABL1, ACSS2, AKT1, BORCS7, BRAF, BST1, CA2, CEBPG, CHRNA6, CNTF, DGKQ, DSP, DYNC1I1, EBF3, EPHA4, EXOSC6, FABP1, FBXO6, FMN1, GBA1, GLI3, GNPAT, GPLD1, GPR183, GRIN2B, HIPK1, HLCS, HOXD9, HTT, IFNA13, IFNA16, IGF2, IL11, INS, KAT2A, KCNB1, KIF14, KNSTRN, KRT15, LCAT, LNPEP, MAEA, MAP2K1, MAPK14, MAPK3, MMP15, MSX1, MYO1A, NDUFA6, NDUFS2, NIBAN2, NID1, NIPSNAP2, NPY2R, NUDT16, PCDHGC5, PEMT, PPP1R8, PRDM13, RAB5A, RAPGEF2, RBPJL, RFX4, RHBDD1, RIT2, RNPS1, RXYLT1, RYR1, SAXO6, SGF29, SH3RF2, SIK2, SLC12A5, SLC16A1, SLC26A3, SMTNL1, SPRED1, SYT14, TELO2, THRB, THUMPD2, TIMM44, TLR2, TRIM5, WDPCP, WNK2, WNT3A, ZNF365

Column: NIHMS1554664-supplement-Sup_DataSet_5.xlsx-GO_BD-Unnamed_73
Caption: top of the list by performing an incremental enrichment analysis (Methods, see Supplementary Data 4–**5**)  Supplementary Data 5 Gene ontologies of brain disorder risk genes based on cMAGMA
Genes (85): ABLIM1, ADIPOR1, ADSS1, AP1G1, APEX1, APOC2, ATP6V1B2, BAG2, BAG4, BIRC2, BTBD2, CACNA1D, CAMTA2, CAPRIN2, CCN2, CCND2, CHRNB2, COL1A1, CRTC2, CSNK1A1, CYB5B, CYP4V2, DACT1, DCLRE1B, DENND1B, DNA2, DTL, E2F8, ELOVL4, ETV5, GAPDH, GRIK4, HIPK1, IFNA17, IFNK, IHH, IL7, KIF20A, KIT, KMT5C, KRT9, LPO, LRPPRC, MACROH2A1, MAP1LC3C, MARCHF6, MARK1, MCCC2, MFN2, MIDN, MRPL4, NAE1, NCK1, NCS1, NME1, PARP10, PATL2, PCDHGC4, PHLDB2, PIK3CD, PLA2G1B, PPP2R2A, PRKCB, PRKN, PRLR, RGS12, RPN2, SGO1, SH3GLB1, SI, SLC50A1, SNAPIN, SOCS3, SOX4, STARD9, STAU1, SURF1, SYNJ1, TBX15, TERT, TET1, THBS1, TREM2, TRPV1, ZP2

Column: NIHMS1554664-supplement-Sup_DataSet_5.xlsx-GO_BD-Unnamed_74
Caption: top of the list by performing an incremental enrichment analysis (Methods, see Supplementary Data 4–**5**)  Supplementary Data 5 Gene ontologies of brain disorder risk genes based on cMAGMA
Genes (84): ACVRL1, ADCY6, ALDOA, AQP2, ARRB2, ATM, AXIN1, BAG2, BCL2, BMAL1, CBS, CD1D, CD81, CDHR5, CEBPA, CHRNB2, CITED2, CLEC12B, CNN3, COXFA4, CPSF3, CTH, DGKI, DLST, DYDC2, EGFR, EIF6, ETFB, EXOSC10, FCER1G, GNPTG, HLF, IFNA4, IRS1, ITGB1BP1, KIF20A, KLF16, KRT20, LARS1, LRIT1, LYN, MACROH2A1, MEAF6, MEIOB, MORC1, MYO5A, MYO9B, NEURL1, NFKB1, NPR2, OR13F1, PARP1, PCDHAC2, PEG3, PERP, PIGZ, PLK1, PPP1R13L, PPWD1, RAB17, RACGAP1, RAD23A, RBM14, RBM24, REC8, RREB1, RRP1B, SFRP2, SHANK2, SIRT1, SMARCAL1, SNAP47, SOCS1, SPRED1, SPTBN4, SSB, STOM, TAOK2, TEK, TRIM35, TUBGCP2, VPS39, WNT5A, ZNF513

Column: NIHMS1554664-supplement-Sup_DataSet_5.xlsx-GO_BD-Unnamed_75
Caption: top of the list by performing an incremental enrichment analysis (Methods, see Supplementary Data 4–**5**)  Supplementary Data 5 Gene ontologies of brain disorder risk genes based on cMAGMA
Genes (81): ADRA2A, ALG2, ASB16, ATF6, ATG9A, ATP5F1A, BCAT2, BEST1, BRAF, BRCA2, CCK, CDK5RAP3, CEP85, CRB2, CRBN, DAPK3, DNAI3, DPH6, DPP3, EIF2S1, FCF1, FRMD5, GOT2, HEMK1, HSPH1, IL12RB1, INS, INSR, ITGB1, KAT2B, KCNF1, KLRF2, KPNA1, L3MBTL1, LRRFIP1, MAPK7, MEN1, MVK, MYO1C, NABP2, NFIA, NME2, NPPA, OGG1, ONECUT2, PARN, PCDHAC1, PIK3R1, PKNOX1, PLPP5, PPARGC1A, PPP1R35, QKI, RAB3D, RANBP1, RASSF2, RBM4, RHBDD1, RHO, RIPK2, SENP2, SHANK1, SHC1, SLC8A2, SMARCB1, SMYD3, SOX6, SPECC1L, STAT5B, STOX1, SUMO1, SUPT7L, SYT2, THAP1, TM7SF2, TNFRSF13C, TSC2, UCKL1, WDR81, XYLB, ZNF326

Column: NIHMS1554664-supplement-Sup_DataSet_5.xlsx-GO_BD-Unnamed_76
Caption: top of the list by performing an incremental enrichment analysis (Methods, see Supplementary Data 4–**5**)  Supplementary Data 5 Gene ontologies of brain disorder risk genes based on cMAGMA
Genes (81): ABCB9, ABL1, ADAM17, ADAR, ALG5, APC2, APOC4, BAP1, BCHE, BIRC2, BRCA2, CC2D1A, CDAN1, CHRNB2, CNST, CRKL, CRTC1, DLG2, DPPA3, DUSP18, EGR1, ELK3, ELOVL3, FCER2, FOXA2, FTO, GAPT, GCDH, GCG, HIRA, HSD11B2, HSPH1, ICOSLG, IL23A, INKA1, INS, KCNB1, KCNJ3, KCNJ4, KIF26B, KLC1, LATS1, MAP2K1, MBP, MYH9, NANS, NARS1, NDUFS3, NFE2L2, NKX3-1, NOTCH1, PCDHA11, PCGF5, PDCD10, PDIA4, PFKM, PIK3R1, PLA2G4F, PLPPR1, PPP1CA, PYCARD, RCL1, ROCK2, SHANK2, SLC6A4, SMARCAD1, SMC6, SMCHD1, SPCS1, SRF, STK39, TECPR1, TEK, TENT2, THUMPD3, TIRAP, TLN2, TNN, TP53INP1, VPS54, WNT5A

Column: NIHMS1554664-supplement-Sup_DataSet_5.xlsx-GO_BD-Unnamed_77
Caption: top of the list by performing an incremental enrichment analysis (Methods, see Supplementary Data 4–**5**)  Supplementary Data 5 Gene ontologies of brain disorder risk genes based on cMAGMA
Genes (76): ADAM8, ADAM9, ATXN7, CCDC88A, CDK1, CENPT, CFAP221, CHRNB2, CUX2, CXCR2, DAAM1, DCLRE1C, DGKE, DTX3L, DUS3L, EFNA2, ELAVL4, ENDOG, EPB41L5, EPM2AIP1, ETHE1, EXOSC8, FLRT1, FRMD3, G6PC2, GABARAP, GABRB1, GPAM, GSC, GTF2H2, H3C13, HAMP, HAUS8, HCN1, HNRNPK, HTRA2, KDM3A, LMTK2, MADD, MAPK8IP1, MMD, MMP14, NCSTN, NR3C2, PAX1, PBRM1, PCDHA10, PEX5L, PHF2, PID1, PIF1, PIWIL4, PPP1R3B, PRKAR2A, PRPS1L1, PSCA, PTH1R, RAB12, RNF19B, RTN4RL1, RYR3, SERP1, SETDB2, SORBS1, SOX10, STX4, STXBP5L, SYDE1, SYNJ1, TBC1D10A, TENM4, TNFRSF10B, TNN, TRPV4, VEGFA, YARS1

Column: NIHMS1554664-supplement-Sup_DataSet_5.xlsx-GO_BD-Unnamed_78
Caption: top of the list by performing an incremental enrichment analysis (Methods, see Supplementary Data 4–**5**)  Supplementary Data 5 Gene ontologies of brain disorder risk genes based on cMAGMA
Genes (78): ABHD6, ACAA2, AIDA, AK5, AKAP9, ANGPT1, ARHGEF2, ATP5MF, B4GALT4, C1QTNF1, CACTIN, CALCA, CARS2, CCKAR, CD300A, CKB, CLU, CPLX2, CREM, CTCF, CTSH, CTU1, DCLK2, DHCR24, DZIP3, EGFR, EN1, FCRL3, FLVCR1, GABRA2, GNAT1, H2AZ1, HBEGF, HCAR2, HPCA, IRF3, IRGM, ITGA4, KANSL1, MAPK14, MET, MFNG, MICALL1, MYL9, NCSTN, NOCT, PCDHA12, PCGF3, PML, PMP22, PMPCB, PPP1R36, PRKCD, PTK2B, PUM1, RETREG1, RFX4, SDC4, SLCO4C1, SMTNL1, SMYD1, TAF3, TBX3, TCF20, TNFAIP3, TP53, TRIM46, TRMO, TRPV1, TTC8, TUBB8B, TUBG1, TYSND1, UBE2Q1, UMOD, UTP20, VIPR1, ZFP36L2

Column: NIHMS1554664-supplement-Sup_DataSet_5.xlsx-GO_BD-Unnamed_79
Caption: top of the list by performing an incremental enrichment analysis (Methods, see Supplementary Data 4–**5**)  Supplementary Data 5 Gene ontologies of brain disorder risk genes based on cMAGMA
Genes (76): ACAT2, ACD, AGO4, ANKRD2, APAF1, APOE, ATP1A1, ATP5MC3, BAG5, BAP1, BCL11B, BCL2, BMP4, CHEK1, CMTR1, CNPPD1, COPS5, DNMT3L, ECE1, FBXL5, GBA1, GCG, GCNT7, GRIA4, HCN1, HHEX, HMGCR, HOXA7, HSPB1, ICMT, IL17A, IL2, IL23R, INS, IQCF3, KIF15, KIF21B, KRT18, LEP, LGALS1, LRP1, LRP5, LY96, LYN, MDM2, METTL25B, MYO5A, NCOR2, NF2, NKTR, NOP53, NR2E1, NRG1, OGDH, PACSIN2, PARN, PBK, PCDHGA12, RAD21, RBFOX2, RET, SIRT1, SKIL, SLC23A1, SPNS2, SPTBN2, STK3, SYBU, TNNC2, TRIP12, UCN, VASN, VPS4A, WDR82, ZFYVE1, ZFYVE27

Column: NIHMS1554664-supplement-Sup_DataSet_5.xlsx-GO_BD-Unnamed_80
Caption: top of the list by performing an incremental enrichment analysis (Methods, see Supplementary Data 4–**5**)  Supplementary Data 5 Gene ontologies of brain disorder risk genes based on cMAGMA
Genes (73): ACVR1, AGO2, ATF2, ATP5PF, AZU1, C20orf173, CAPRIN1, CAPRIN2, CARD8, CASP3, CCDC181, CCR7, CCT2, CD46, CDK5, CFL2, CHD5, CMTM7, CPT2, DAG1, DCTN4, DES, EP300, EPC1, FLT1, GHRL, GLUL, GPER1, GRM1, HERPUD2, IFT122, IL17F, IRF4, KCNV1, KIF1A, LTBR, MYH9, MYO1C, PARP1, PATZ1, PCDHGB6, PDE4B, PHF2, PITX2, PLAU, PLCL1, PRKCE, PRKD1, PTPN2, PTPRK, RAB11FIP2, RGS14, RPN1, SALL1, SAMD8, SLC25A1, SMARCA4, SPRED1, SPRY4, SRF, SSBP1, SYT8, TBC1D17, TFAP2A, TNNC1, TPRKB, TRIM67, TUB, VCAM1, VSNL1, WNT3A, WRAP53, ZRANB3

Column: NIHMS1554664-supplement-Sup_DataSet_5.xlsx-GO_BD-Unnamed_81
Caption: top of the list by performing an incremental enrichment analysis (Methods, see Supplementary Data 4–**5**)  Supplementary Data 5 Gene ontologies of brain disorder risk genes based on cMAGMA
Genes (72): ACVR1, AKTIP, ALDH1A1, AP3M1, APH1A, BRD7, C7, CACNB2, CADPS, CCNB1, CCSAP, CEBPG, CITED2, CLK2, CNN3, CPEB1, CUBN, CYB5R3, DNAAF5, DOC2A, EFNA1, EPHA4, FCER1G, FLCN, GDF15, GFI1B, GRM5, GZMA, HAND1, HIBADH, HMGB1, HOXD13, IMPACT, INKA2, INTS6, KAT8, KCNK3, LANCL1, MAP1S, MAPK14, MYO1C, OPTN, OXSR1, PAN2, PARP1, PCDHGA5, POLK, PPP1R14D, PPP2R1A, PRDM5, PREX1, PRMT5, PTF1A, PTPRN2, RANGAP1, RASAL3, SDC4, SLC35B2, SLC45A2, SLCO4C1, SPTA1, ST3GAL2, TAF12, TMEM115, TPMT, TRIM32, TRMT10A, TRPV4, TTLL4, TUBB6, WDR77, XBP1

Column: NIHMS1554664-supplement-Sup_DataSet_5.xlsx-GO_BD-Unnamed_82
Caption: top of the list by performing an incremental enrichment analysis (Methods, see Supplementary Data 4–**5**)  Supplementary Data 5 Gene ontologies of brain disorder risk genes based on cMAGMA
Genes (73): AHSA1, AK9, ASH1L, AVPR1A, BCL2, CLIC4, CORO1A, CTSB, CUX2, DHCR24, EPM2AIP1, ERBIN, ETV6, FBXO7, FZD7, GARS1, GPR61, GPS1, GRK2, HPN, IDE, IGFBP5, IL12B, ING5, KATNBL1, KCNC2, KIF14, KIT, KLF16, LAMP1, LAT, LIPA, LRAT, LRRC3C, LYPD3, MAP3K10, MARF1, METTL14, MIOX, MTHFS, NAF1, NME2, NR3C1, NSMF, OIP5, OTUB1, PCDHGA7, PLCL2, PMS2, PRKCB, RGS14, SEC24D, SFXN1, SHH, SLC12A5, SLC29A2, SLC37A3, SPON2, ST3GAL3, STMN1, SUN1, SYDE1, TAF5L, TERF1, THUMPD2, TNP1, TRPM4, TUBAL3, UCN, VAPB, XPC, YY1, ZNF335

Column: NIHMS1554664-supplement-Sup_DataSet_5.xlsx-GO_BD-Unnamed_83
Caption: top of the list by performing an incremental enrichment analysis (Methods, see Supplementary Data 4–**5**)  Supplementary Data 5 Gene ontologies of brain disorder risk genes based on cMAGMA
Genes (74): ADIPOQ, ADK, AEBP2, AKAP7, APEX1, ARFGEF2, CAMSAP2, CATSPER2, CCR7, CEP43, CHD7, CLIC4, CLU, CNOT7, DGKI, DHX9, DNAJA3, DRD5, DROSHA, EIF5, ELFN2, EPRS1, FBXO11, FHL2, FKBP1B, GABARAP, GALR1, GDF9, HES1, HR, HYAL1, IFIT2, IGF2, ING2, ITGAD, KCNC3, KCNJ10, KIF27, KLHDC3, LYN, MAPK13, MAPKAPK2, MMP14, NAA50, NAF1, NBN, NHP2, NODAL, NR1H2, NR2E1, OPRD1, PBLD, PCDHGA6, PDCD5, PDGFB, PRDM2, PSRC1, PTCD1, QARS1, RAF1, RPS14, RPS3, SLC36A3, SPPL3, SRD5A3, SYNM, THOC5, TNFRSF13B, TNKS, TRIR, USP19, VTI1A, YWHAZ, ZC3HAV1

Column: NIHMS1554664-supplement-Sup_DataSet_5.xlsx-GO_BD-Unnamed_84
Caption: top of the list by performing an incremental enrichment analysis (Methods, see Supplementary Data 4–**5**)  Supplementary Data 5 Gene ontologies of brain disorder risk genes based on cMAGMA
Genes (72): ALOX12, ANKRD27, ATM, C9, CACNG2, CAV2, CD320, CEBPA, CKAP2, CORO2B, DAG1, DCTN6, DLGAP3, EPAS1, ERBB4, ESYT3, ETFBKMT, EXOSC9, FOS, FOXO3, FOXP1, FPGS, FZD1, HKDC1, JAM3, JDP2, KCNIP3, KIT, KRT8, LAMB2, LAMTOR4, LRP8, MACF1, MC4R, MIF, MYH9, NAA50, NBAS, NDEL1, NDNF, NFATC4, NHP2, NOP56, NRG2, NUDT1, PCDHGA8, PF4, PHLDA2, PMM1, PPARG, PRIM2, PRKAA1, PTK2B, RBBP5, RC3H1, RNF34, SDF2L1, SGIP1, SNX3, SPHK1, SPOUT1, SSR1, STAT3, STAU1, SYTL3, TAF1L, TEX14, TPP1, TUBA8, UBB, USF1, YWHAB

Column: NIHMS1554664-supplement-Sup_DataSet_5.xlsx-GO_BD-Unnamed_85
Caption: top of the list by performing an incremental enrichment analysis (Methods, see Supplementary Data 4–**5**)  Supplementary Data 5 Gene ontologies of brain disorder risk genes based on cMAGMA
Genes (71): AGO2, AMFR, APOA2, B2M, BCL6, BLOC1S2, BRD3, C1QTNF12, CACNB3, CACYBP, CAV1, CCAR2, CCL20, CCND2, CCT6A, CD3G, CDKAL1, CHRNA9, CKAP4, CRIPT, DLG4, ENC1, EP300, FADD, FBXO2, FCRL3, GAL3ST1, GRHL3, H3C14, HK1, HMGA2, HSP90B1, HSPA2, INSR, KRT6B, LIAS, LRP1, LYN, MAPRE1, METTL8, MRPL32, MST1, MTNR1A, MYBBP1A, MYO1A, NARS2, NSUN4, ODF2, OTX1, PCDHGA10, PPP1R14A, PPP2CB, PRKAR1A, PTK7, PYGL, RAB17, RARG, RNF34, SCRIB, SETD1B, SGCE, SLC18A2, SYT4, TGFB1, TJP1, ULK1, USP19, VPS11, ZC3H12A, ZFHX3, ZMYND8

Column: NIHMS1554664-supplement-Sup_DataSet_5.xlsx-GO_BD-Unnamed_86
Caption: top of the list by performing an incremental enrichment analysis (Methods, see Supplementary Data 4–**5**)  Supplementary Data 5 Gene ontologies of brain disorder risk genes based on cMAGMA
Genes (69): ACIN1, AKAP9, BMAL1, C4BPA, CCDC88B, CD34, CDK5RAP2, CEBPB, CHMP4B, CHRNB2, CLDN7, CTH, DSTYK, ECE1, FZD4, GJA1, HASPIN, HIF1A, HMBOX1, IKZF3, IRF8, KCNC2, KCNJ4, KDR, KMT2A, KRT5, MCM4, METTL21C, MGAT3, MOGAT1, NEUROD2, NMU, NOD1, NPR1, NR4A3, ODAD2, PCDHGA11, PGP, PIERCE1, PIK3R2, PINK1, PITRM1, PPIB, PRPF6, PTPRM, RAC1, RNF207, RRP36, SDF2L1, SLC37A1, SLPI, SORT1, SRF, STAT1, STAT3, STK16, STX5, SYNJ1, TBC1D10C, TLR3, TMEM63A, TRIAP1, TTLL7, VAPB, VPS18, WDR81, WNT5A, WTAP, ZNF274

Column: NIHMS1554664-supplement-Sup_DataSet_5.xlsx-GO_BD-Unnamed_87
Caption: top of the list by performing an incremental enrichment analysis (Methods, see Supplementary Data 4–**5**)  Supplementary Data 5 Gene ontologies of brain disorder risk genes based on cMAGMA
Genes (70): A4GALT, ABCG1, ACADM, ANXA2, ATF4, BCL11A, BMP4, BNIP3, BRSK1, C4BPB, CAMK1D, CD2BP2, CDK9, CEBPZ, CFL1, CHRNA5, CNOT1, DCTN6, DHRS2, DOT1L, DVL3, FOXB1, FOXP1, FZD4, GART, GBA1, GMEB2, H3C15, IL12A, INPP5D, IPO13, KCNAB1, KIF25, KRAS, KRT16, MBD2, MEPCE, MKLN1, MLLT3, MYB, NCOA3, NFE2L2, NOD2, NUMA1, P2RX4, PCDHGB2, PCK2, PGAP3, PNMT, PRKN, PRRT2, RAB12, RAD17, RASGRP1, RORC, RTCA, SGCE, SHANK2, SIPA1L3, STX3, TERF1, TFAM, TP53RK, TRIM14, TXLNB, UBE2O, VAPA, VCAM1, VEGFA, WFS1

Column: NIHMS1554664-supplement-Sup_DataSet_5.xlsx-GO_BD-Unnamed_88
Caption: top of the list by performing an incremental enrichment analysis (Methods, see Supplementary Data 4–**5**)  Supplementary Data 5 Gene ontologies of brain disorder risk genes based on cMAGMA
Genes (71): A1CF, AHSP, APOA1, ARHGEF2, ARSB, ASNSD1, ATF2, ATP5MC1, AURKC, AXL, BANP, CARM1, CCDC63, CCDC8, CCT7, CHEK2, CHRNB1, CNOT12, CYP3A7, DNAJB9, DNAJC2, DUSP8, EEF2KMT, EMC10, FNDC4, FZD8, GIGYF2, GTF2F1, H1-8, HES6, HIGD1A, HNRNPU, HOXD3, IL13, IRS2, KCNS3, KRT14, LRP5, LRRC4, MAPKBP1, MEIS2, MMP9, MPDU1, MYH2, NECTIN3, PCDHGB4, PIWIL1, PPARGC1A, PPIF, PYGB, RACGAP1, RGS4, RIGI, RNF114, RPL26, RPS6, RUVBL1, SCN9A, SLC48A1, SOX4, STK24, STXBP5, SYK, SYNPO, TACSTD2, TEX14, TNNT1, TRIB3, USP22, VAV3, YWHAB

Column: NIHMS1554664-supplement-Sup_DataSet_5.xlsx-GO_BD-Unnamed_89
Caption: top of the list by performing an incremental enrichment analysis (Methods, see Supplementary Data 4–**5**)  Supplementary Data 5 Gene ontologies of brain disorder risk genes based on cMAGMA
Genes (71): ACTL7A, ADAP1, ADCY4, ADPGK, AJUBA, ATAD5, ATM, BARD1, BCL2, BTBD9, C1QBP, CALCA, CD58, CHAC1, CLIC4, CNTNAP2, DAD1, DBN1, EML2, EPAS1, ERCC3, F13A1, FADD, FERD3L, FGG, FIGN, FSHR, GABRB1, HAP1, ID1, IDE, IL1R2, IMPDH2, IRGM, LPIN2, MAPK8IP1, MGME1, MYCN, MYH14, MYO1C, NFATC2, NTSR1, OLFM4, PCDHGB7, PCSK2, PDIA3, PHF19, PIK3CD, PLPP3, PPARA, PPP1R14B, PPP2R1A, PRDM16, PRKD1, PRKN, PROX1, PSRC1, QTRT2, RGS8, SLC2A4, SMC3, SOX9, SYTL3, SYVN1, TRIM71, TRIP12, TSHR, TSHZ2, TTLL8, TUBGCP4, WNT4

Column: NIHMS1554664-supplement-Sup_DataSet_5.xlsx-GO_BD-Unnamed_90
Caption: top of the list by performing an incremental enrichment analysis (Methods, see Supplementary Data 4–**5**)  Supplementary Data 5 Gene ontologies of brain disorder risk genes based on cMAGMA
Genes (71): ABCA1, AGO3, AGRN, AIDA, APOE, BCL2L12, BCL6, BMPR1B, BPNT1, CCL19, CDK10, CHRNA5, CLYBL, CNIH2, CREB1, CRY2, CX3CR1, DNAJB6, DNMT3A, DONSON, ERCC6, FGA, FJX1, GALNT8, GBP3, GGA3, HIC1, HK2, HNF1A, IL1R1, INSR, IVL, KCNIP2, KDM4C, KIDINS220, L3MBTL1, LAMA5, MRPL27, MYO1D, NEK7, NPAS4, P4HTM, PCDHGB1, PFN1, POFUT1, POMT1, PRRX1, PURB, RAG1, RASSF2, RBBP8, RMDN3, SATB1, SETDB1, SGMS2, SIPA1L3, SLC11A2, SLC3A2, SLC8A1, STING1, STK39, TLR9, TRAF2, TRAT1, TRMT44, TUBGCP3, UBFD1, USP3, VANGL2, WDR5, YARS2

Column: NIHMS1554664-supplement-Sup_DataSet_5.xlsx-GO_BD-Unnamed_91
Caption: top of the list by performing an incremental enrichment analysis (Methods, see Supplementary Data 4–**5**)  Supplementary Data 5 Gene ontologies of brain disorder risk genes based on cMAGMA
Genes (71): ABHD6, AURKB, BORCS8, C1QBP, CHAC1, COBL, CSRNP3, DEFB118, DFFA, DGCR8, ECT2, EHD4, ELOVL7, ERN2, F12, FASN, FBXO4, FUT5, GBP1, GPX1, GRIA2, HK3, HMBOX1, IL1B, IL36R, IQGAP1, KIF11, KIF1A, KLC2, LGALS9, LRRC59, MBOAT7, MEF2D, MYD88, NF2, NKX2-8, NLGN1, NOD1, P4HB, PCDHA3, PIN1, PMM2, POGLUT1, RBBP6, RBPJ, RIN1, RPUSD3, RUVBL2, RXFP1, RXRA, SBDS, SBK1, SDHAF3, SETX, SLC17A8, SMAD7, SMYD2, SPTAN1, ST8SIA5, STXBP4, SUPT20H, SYT12, TCF21, TLR9, TNS2, TRAT1, TSLIG3A, UBE2G2, UVSSA, WARS1, ZFPM1

Column: NIHMS1554664-supplement-Sup_DataSet_5.xlsx-GO_BD-Unnamed_92
Caption: top of the list by performing an incremental enrichment analysis (Methods, see Supplementary Data 4–**5**)  Supplementary Data 5 Gene ontologies of brain disorder risk genes based on cMAGMA
Genes (69): AANAT, ABI1, ADGRV1, AP3S1, ATOH7, ATP2A2, C2CD2L, CAMKMT, CBFA2T3, CCL25, CDC25A, CLASP2, CLU, CPLX4, DCLRE1C, DDX5, DNAJA3, EIF6, ERO1A, FASLG, FOSL1, GRPEL1, HCRT, HELLS, HSF4, HTR2A, ICOS, IL33R, IRF2BP2, KCNS3, KIF20B, KRI1, LDB3, LRRD1, LRRK2, MACF1, MAP1S, MITF, NACC2, NKX2-1, NSMCE4A, PCDHGA9, PCOLCE, PDCD6IP, PLXNA1, POMT1, PPP1R27, PRKAA2, PTAFR, RNF180, RPS17, RPTOR, RRS1, SELENOS, SLC27A2, SPRY4, SRC, STAT5B, STX1A, TFAP2E, TGM3, TJP1, TRIM32, TRPV4, TUBA3C, UBOX5, WDR4, WFIKKN1, ZNF703

Column: NIHMS1554664-supplement-Sup_DataSet_5.xlsx-GO_BD-Unnamed_93
Caption: top of the list by performing an incremental enrichment analysis (Methods, see Supplementary Data 4–**5**)  Supplementary Data 5 Gene ontologies of brain disorder risk genes based on cMAGMA
Genes (69): AADAT, ADAR, AGFG2, ARK2C, ARL2BP, CA2, CASD1, CASP3, CCDC66, CD14, CDKN2C, CHRNA7, COPG1, DEAF1, DHX58, DNAJB1, DND1, DOHH, EGR1, EIF3E, EIF4G1, ENPP1, FAF1, FANCM, GALNT15, GMPS, GRB7, HACD1, HCAR2, HNRNPU, IAPP, INPP5D, INPPL1, KCND3, LDLR, LEP, MDM4, METTL21A, NAIP, NF1, NIPBL, NPPA, PCDHGB3, PCMT1, PHKB, POC1B, PPFIA1, PPP1R2, PROC, PROX1, PRR4, PRR7, PTPRF, PTTG1IP, RET, RIPK1, RNASE1, S100A11, SPRED2, STX3, TBR1, TICAM1, TMED10, TNFSF4, TNKS2, TUBGCP6, WASL, XPOT, ZEB1

Column: NIHMS1554664-supplement-Sup_DataSet_5.xlsx-GO_BD-Unnamed_94
Caption: top of the list by performing an incremental enrichment analysis (Methods, see Supplementary Data 4–**5**)  Supplementary Data 5 Gene ontologies of brain disorder risk genes based on cMAGMA
Genes (67): ANGPTL8, APOA1, APOE, ARRB1, ATF6, AZU1, BSG, CACNG2, CCN4, CCT8, CHEK2, CLCF1, CTCF, DGUOK, ETF1, EXOSC2, FSCN3, GOLGA2, GPR183, HAS3, HCRTR1, HENMT1, IKZF1, KCNC3, KCNN3, KMT2B, KRT6A, LDB3, LRRC8C, MC5R, MCTP1, MGAT1, MRTFB, MTOR, MYC, MYO1B, NCOR2, NEDD1, NINJ1, NPPC, OSGEPL1, PARK7, PCDHGA4, PDHX, PGAM2, PIP4P1, PRIMPOL, PRKAG2, RIC8A, RIPK2, RP1L1, SCNN1A, SDF2, SGPL1, SHH, SLC12A4, SMURF2, SPRED2, STK39, STN1, SUMO2, TPGS1, TRAK1, TRMT10A, TTBK2, VAX1, WTIP

Column: NIHMS1554664-supplement-Sup_DataSet_5.xlsx-GO_BD-Unnamed_95
Caption: top of the list by performing an incremental enrichment analysis (Methods, see Supplementary Data 4–**5**)  Supplementary Data 5 Gene ontologies of brain disorder risk genes based on cMAGMA
Genes (67): ACTR3C, AP3M1, APOE, ARID5B, ASH1L, ATAD5, BNIP2, C1QTNF4, CALR, CHD1L, CHP1, CNP, CREB1, CRYM, DOLPP1, EGR2, EIF2S1, F12, FBP1, FHIT, GFPT2, GHSR, GPER1, HAT1, HCN3, HES5, IFT140, ISG15, KCNG2, KMT5A, LRRC8D, MAEL, MAK, MAP2K5, METTL14, MLYCD, MTOR, MYO5C, NDRG1, NDUFS8, NRXN1, ONECUT1, OPA1, OSBP, PRKAA1, PRPF40A, PRRT2, RBM15, RTN4, SDC4, SFRP1, SLC35B4, SMAD3, SMC3, SMG1, SNX9, SOX17, SYNJ2BP, TARS2, TBC1D13, TFAP2A, TIMM10B, TNFAIP3, TP53INP1, TRMT1L, TTC7B, TUBB3

Column: NIHMS1554664-supplement-Sup_DataSet_5.xlsx-GO_BD-Unnamed_96
Caption: top of the list by performing an incremental enrichment analysis (Methods, see Supplementary Data 4–**5**)  Supplementary Data 5 Gene ontologies of brain disorder risk genes based on cMAGMA
Genes (65): AANAT, ARHGAP21, ATP5IF1, BCL2, BHLHE41, BIRC2, BLM, CARD16, CBX1, CD28, CD3D, CDX2, CNIH2, COQ5, CORO2A, CR2, DDRGK1, DLG4, EDEM1, EEF1D, FN1, FOXO1, FOXO3, FRS2, GCNT2, HAX1, HIP1R, HMGB1, IL7, INHBA, IRF4, IRGM, ITGB4, KATNB1, KLF7, LAMP1, LCMT1, LYN, NAGPA, NCOA6, NRXN1, OXTR, PIK3CA, PLCG1, PRKN, PSEN2, RAB4A, RAMP1, RASGRP1, RECQL4, RNF169, SEMA4D, SETD7, SLC27A3, SLC4A5, SLX1A, STIM1, TFB2M, TH, THBS1, TRIP4, TSHB, TTBK2, VCP, WRN

Column: NIHMS1554664-supplement-Sup_DataSet_5.xlsx-GO_BD-Unnamed_97
Caption: top of the list by performing an incremental enrichment analysis (Methods, see Supplementary Data 4–**5**)  Supplementary Data 5 Gene ontologies of brain disorder risk genes based on cMAGMA
Genes (63): ADAM2, ANGPTL3, ANXA2, ATP5F1B, BLOC1S4, BPNT2, BSCL2, CALM2, CARF, CASP7, CATSPER1, CCL19, CD46, CENPW, CLPTM1, CLTA, CPEB1, DCPH1, DIO3, DLX2, DNAJB2, EGF, GALR2, GCGR, GGT7, GRIN2A, HCAR2, IFNB1, IL23A, KIF1C, LDB1, MAPK11, MTERF4, MYB, NDFIP1, NFKBIB, NGF, NLN, NOAZFP, OTX2, PARP1, PEDS1, PIP4K2C, POU4F2, PPP1R26, PUS10, RAN, RIGI, RPA1, S1PR2, SACK1C, SDF2, SH3PXD2A, SLC4A10, SMC6, SNRPG, STOML2, SYT4, TRPV3, TULP1, VAMP5, WDR35, ZNF91

Column: NIHMS1554664-supplement-Sup_DataSet_5.xlsx-GO_BD-Unnamed_98
Caption: top of the list by performing an incremental enrichment analysis (Methods, see Supplementary Data 4–**5**)  Supplementary Data 5 Gene ontologies of brain disorder risk genes based on cMAGMA
Genes (63): ABAT, ACLY, ACSS3, ACTA2, ALDH1A3, ANKRD53, CEP250, CFHR4, CLDN5, COG6, CPLX1, CSF1, ELOVL6, EPHA4, GAR1, H3-3A, HHEX, HSPBP1, KCNA2, KIF1A, KIF24, LIPT1, LYN, MAFB, MALT1, MAN2B1, MAPK8IP3, MEPCE, METTL3, METTL8, MRTFA, MTNR1A, MUC1, MYD88, NLN, OAS3, OTUB1, P4HB, PGM2L1, PHB2, PIP5KL1, POLR2D, POSTN, PPP1R13L, PPP1R3G, PRDM5, PRMT7, RAB5A, RELB, RHAG, RIDA, SCAF8, SORT1, STOX1, TBC1D12, TCF21, TNFSF4, TOP1, TOPORS, TRIM32, TRMT13, TYW5, UGGT1

Column: NIHMS1554664-supplement-Sup_DataSet_5.xlsx-GO_BD-Unnamed_99
Caption: top of the list by performing an incremental enrichment analysis (Methods, see Supplementary Data 4–**5**)  Supplementary Data 5 Gene ontologies of brain disorder risk genes based on cMAGMA
Genes (64): ACAD10, APOA1, AQP1, ARHGDIB, ARL6IP1, ATP5F1C, BMP8A, CCT3, CD34, CFHR5, CNTN2, DHDH, DIS3L2, DNAH17, EDEM1, ETV6, FCER2, FEZF2, GIT1, GLRA3, H3C14, IRS2, KCNG2, L3MBTL1, LARGE1, LYL1, LYN, LYVE1, MAP1S, MAPK7, MC1R, MC3R, MFAP4, MRM2, NCAPG, NES, NPM3, NPNT, NSD3, NTRK3, NUDT16L1, OBSL1, OPA1, P2RX4, PCNA, PHB2, PKP4, PLAAT4, PMEL, PPP1R13L, PPP1R3E, PRMT1, PRRX1, RBM47, SATB2, SFI1, SLC18A3, SOAT2, SP3, SRF, STX8, TNFSF18, TOR1B, UBA3

Column: NIHMS1554664-supplement-Sup_DataSet_5.xlsx-GO_BD-Unnamed_100
Caption: top of the list by performing an incremental enrichment analysis (Methods, see Supplementary Data 4–**5**)  Supplementary Data 5 Gene ontologies of brain disorder risk genes based on cMAGMA
Genes (62): ALDH2, ARHGAP21, ARHGEF15, BLOC1S5, C5AR2, CAMSAP1, CC2D1B, CHRNG, CNOT9, CNR1, CPT1C, DRD1, DYNC1LI1, ECI1, EEF1AKMT1, EGLN2, EIF2AK3, EIF2S1, ELP6, EXOSC10, FARS2, GYS1, H3C15, HEXIM1, IFNG, JDP2, KIF4B, KMT5B, LAMP1, LDHC, MARK1, MESP1, NKX1-1, NR4A3, NUP153, PCLAF, PHACTR4, PLAAT2, PLIN3, RFC4, RNF138, ROCK2, RUNDC3A, SCRIB, SNX14, SRD5A1, STAT5B, SYN3, TGFB1, TLE5, TLR1, TMED10, TMEM258, TNFRSF4, TNFSF11, TOE1, TOM1L1, TOR1A, TUBA4A, VEGFA, WNT1, ZC3H13
